Source: Rummagene, which extracts columns of genes from supplementary tables. Genes are given as human symbols even where the study used another organism, and not in the table's order.

Genes (278): GPR87 SOCS2 MAP2 RGS4 KRT20 PLAUR ASPM KIF20A SLITRK3 FRMD4B CSNK1G1 PALMD SPRY2 BCL2A1 ADRB2 VPS37B EGLN3 IL2RG TCIM ZYX GK3 CLCF1 SLC17A5 MAST4 CHRM3 OXTR FGFR3 FZD1 SMAD3 SYNE3 ARHGAP22 ZEB1 PDZK1 GPRC5A ITPR3 DUSP5 DENND3 RNF19A ADAM7 PIK3R3 CAMSAP1 OSR2 IL33R IL36RN STX1A SNAI2 CLU FAXDC2 GPR3 ADRA2A STARD13 MITF DNAH7 CDKN2A MCPH1 ARHGEF2 TENT5A PHLDA1 P3H2 NABP1 STK10 TNFRSF11B MGLL SEMA4C RASA2 REEP1 GGA2 ERCC6L RPGRIP1L TRPC1 IL4R KIF2C ICOSLG EZR KLF6 TAC1 CTH TLE1 KIF5C LTN1 KCNK1 CHAC1 ACTA2 IL32 CD4 LUZP1 NPAS2 LAMC2 CAV1 MARCKS SOCS5 SH3GL3 SPRY1 DAPK2 ARID3B IL1B DIXDC1 PTBP3 SPHK1 MYL9 OPTN CDK5RAP2 CRIM1 KRT15 JCAD CEP85 TMEM51 CD55 ETS2 NOCT TNFRSF12A OASL IL36G ANGPT2 EPOR SOCS1 PLAU SYNJ2 ENOX2 TNFAIP2 PAEP F11R MAP3K1 USP36 TMEM140 CACNA1G LBH SESN1 NDRG4 GDPD5 SEMA6A ELF1 FZD4 KRT81 FOSB ITPKC PCDH11Y SH3TC1 SMURF1 ABCA4 VRK3 SVIL GRHL2 PRMT2IP LTBP1 EMP1 HPCAL1 IL1RN PPP1R3D AQP3 ZNF165 MAF ETV6 TRIM48 SERPINB2 ARHGAP25 CEMIP SLC26A2 LGR4 TNFRSF11A MMP12 FERMT2 CAMTA1 DAPK3 GBP1 BTRC E2F8 RASSF9 LIPG GNA13 ANXA2 SPAG8 NAV2 TMOD1 AURKA GK CCL22 MET PDGFA GPC1 MYB SAXO6 BCL2L14 MMP3 CD24 CLDN3 ARHGAP32 RASSF2 NR4A3 FBN1 CCL7 FGF2 PDLIM7 MRPS11 PSRC1 ADM EGR1 TTC9 C3orf52 PPP4R4 COBLL1 GEM SFN DTNA NPR2 IGSF3 EGR3 CLDN1 CCL20 CHST10 TRAF1 SOX11 ALOXE3 ZBTB16 KRT34 LAMB3 PPP1R15A MAMLD1 PALLD UGCG PDE9A SPSB1 TRMT2B ELL2 HJURP TGFBR3 CEACAM1 TPBG OAS1 GAL NIBAN1 CSF1 MYO9B FEM1B BCL2L11 GADD45B TNIK UPP1 SLC1A3 TNC APOBEC3A NNT LYST H2AJ SLC15A1 SPRR1A AKR1B10 LPCAT4 PI3 DST BCL2 CTSB FOSL1 RHOF SLC22A1 IDO1 MAFF RYBP SOX12 LIF LIN7B DOCK10 LDLR SERPINB1 TCF7 KRT75 BACH2 GCNT1 SELPLG PLAGL2 TTBK2 FBXL7 NNMT SMAD6 PRKCA TMEM131L PTPN12 SETBP1
Column: pone.0067319.s006.doc-0-Gene_Symbol
Caption: Tables S1, **S2**  PKCδ-regulated genes used for PAINT analysis. Differentially expressed genes identified in our previous microarray analysis (15) were filtered as: a) altered in response to PMA by a factor of 2 (−2≤PMA/vehicle≤2); and b) fold-change by PMA is either reduced by ≥ 50% or augmented by ≥ 50% as a consequence of PKCδ RNAi depletion.(DOC)  Click here for additional data file

Genes (150): CEACAM1 ARHGAP22 EIF2AK3 ZNF235 KRT20 ZNF589 MARCKS RASGRP1 ZBTB48 CCN1 CD83 GK SLC9A2 LIN7B FOSB MBD5 SFN NPR2 SRGAP3 MAST3 KRT15 SOD2 SELPLG BLZF1 GPR183 DAPK3 CDH1 BCL2L14 ZNF227 PRPF4 CSTF1 RGS5 ARL14 SLC7A1 SH3GL3 SNAI2 RASSF9 F2RL1 GPR3 LGR4 STARD13 SLC17A5 ADAM7 FRY BRD3 FJX1 RASSF8 PI3 NDRG4 RAB6B CAMSAP1 ZNF74 STK10 RELB SYNE3 IL6ST CD24 RANGAP1 PCDH11Y MTRF1 CCL22 IL36G MBD2 OASL S100A4 CHAC1 ZNF177 CLCF1 ADRA2A ZEB1 TNFRSF11B ZNF211 PLEKHO1 PDLIM5 PRKCA KLHL20 ZMYND8 E4F1 RGCC PQBP1 FAXDC2 KRT75 TUT1 PLAU SMAD3 DTNA ADRB2 CSF1 BTRC RNF146 AMIGO2 ANXA2 KIF20A LTBP1 NR4A3 PDE9A GPER1 CHRM3 SEMA6A FBXL7 COBLL1 LRRC36 RGS4 IPO8 SOX11 ELL2 EGR1 WDCP FOS GIT2 BIRC3 ID1 MET KLF5 MR1 MITF LIPT1 ATP6V0A1 EGLN3 NR4A2 RNF113A GAL MMP3 TMEM140 MYO1B TNFAIP2 KRT81 GK3 IL1B MAP3K8 TNC ANGPT2 F5 SERPINB1 FZD4 SVIL TXNIP ANKRD1 RGS2 CAV1 ARHGEF2 CXCL11 GNA13 DHRS2 FERMT2 SOX12 LUZP1 TRMT2B RNF24 SCHIP1
Column: pone.0067319.s007.doc-0-Gene_Symbol
Caption: Tables S1, S2, and **S3**  PKCε-regulated genes used for PAINT analysis. Differentially expressed genes identified in our previous microarray analysis (15) were filtered as: a) altered in response to PMA by a factor of 2 (−2≤PMA/vehicle≤2); and b) fold-change by PMA is either reduced by ≥ 50% or augmented by ≥ 50% as a consequence of PKCε RNAi depletion.(DOC)  Click here for additional data file

Genes (93): TIMP1 PRKCA PHF7 TGFBR3 CDH1 PLEKHO1 GDPD5 HEPH CSRP2 FZD4 F5 ANKRD1 NCOA2 KCNJ2 IL1B CD83 PRMT2IP IDO1 SIVA1 CD24 NNT SERPINB1 TGFBR2 SH3TC1 SCHIP1 TNFAIP2 FOXC1 MYL9 PIK3R1 MST1 NPR2 EFHD2 REEP1 MITF CD55 EPHB6 PPP1R12B STARD13 CDV3 FGFR3 TCIM GBP1 ANGPT2 OSGEPL1 RASSF9 GBP2 TNFRSF12A ELK3 PPP4R4 HIPK2 SPAG8 SLC7A1 HDAC4 CLCF1 SOX11 SH3GL3 DUSP5 PURA TRIM29 H4C5 PCLO EDN2 WNT5A DTNA ELAC1 SPRR1A GPC1 EMP1 TRMT2B KRT75 H6PD SLC17A5 GTSE1 LAMC2 SOD2 ARHGAP25 TFF1 ATP6V0A1 ELF3 ZNF589 KIF5C CHRM3 GIT2 ACTA2 MARCKS CDC42EP2 PI3 DHRS2 JADE1 CERT1 RGCC MYLK CSF1
Column: pone.0067319.s005.doc-0-Gene_Symbol
Caption: **Tables S1**  PKCα-regulated genes used for PAINT analysis. Differentially expressed genes identified in our previous microarray analysis (15) were filtered as a) altered in response to PMA by a factor of 2 (−2≤PMA/vehicle≤2); and b) fold-change by PMA is either reduced by ≥ 50% or augmented by ≥ 50% as a consequence of PKCα RNAi depletion.(DOC)  Click here for additional data file

Paper: PMC3694964
